Paper: PMC8524914
Source: Rummagene, which extracts columns of genes from supplementary tables. Genes are given as human symbols even where the study used another organism, and not in the table's order.

Column: 12935_2021_Article_2254.nxml--Gene_Symbol
Caption: used for the selection of IDEGs from two databases, and a Venn map (Fig. **2**)  Differentially expressed genes from two datasets associated with HNSCCATP6V0A4TMPRSS11ECYP2C18CEACAM5FMO2CLCA4ESM1MYRIPCEACAM6MAOBSPRR3SYNPO2LHOXC4ESRRGMMP12ISG15
Genes (16): CYP2C18, SYNPO2L, MYRIP, CEACAM5, MMP12, ESRRG, ATP6V0A4, SPRR3, ESM1, HOXC4, CEACAM6, TMPRSS11E, FMO2, MAOB, ISG15, CLCA4
